Paper: PMC12627550
Source: Rummagene, which extracts columns of genes from supplementary tables. Genes are given as human symbols even where the study used another organism, and not in the table's order.

Column: 41698_2025_1132_MOESM3_ESM.xlsx-Supplementary_Data_2-Supplementary_Data_2_Sequencing_results_of_bulk_transcriptomics_in_AB680-treated_HNSCC_cell_lines
Genes (487): AAMDC, ABCA3, ABCB1, ABCC2, ABHD15, ABHD4, ABHD8, ACE2, ACKR3, ACO1, ACSL5, ACTG2, ADAMTS15, ADARB1, AGMAT, AJM1, AK9, AKR1B10, ALDH1B1, ALPP, AMER1, AMIGO2, AMN1, AMOT, AMTN, ANG, ANK1, ANK2, ANKRD1, ANKRD18B, ANKRD33B, ANO1, APOL1, APOL3, AQP3, ARHGEF19, ARMC6, ARSI, ASIC3, ATPAF2, ATXN1, B3GAT2, B4GALT5, BEND3, BMP8A, BMP8B, BORCS8-MEF2B, BSPRY, C10orf67, C11orf52, C1orf56, C1orf74, C6orf141, CACNA1C, CALB1, CALB2, CAPN5, CAPNS2, CASP1, CASTOR2, CCBE1, CCDC73, CCDC92, CCL22, CCL5, CD163L1, CDH13, CDK19, CDKL5, CEACAM1, CEMIP, CEMIP2, CENPS-CORT, CFAP53, CGNL1, CH25H, CHRNA10, CHURC1-FNTB, CILK1, CKMT1A, CLCA2, CLCF1, CLCN4, CLDN24, CLDN9, CLEC11A, CLEC7A, CLMP, CLSTN2, CLTCL1, CLTRN, CLU, CMPK2, CMTM8, CNFN, COA7, COL17A1, COL4A6, COL5A3, CORO6, CORO7-PAM16, CPE, CPNE7, CRABP2, CRTC1, CRYM, CXCL1, CYFIP2, CYP1A1, CYP24A1, CYP27B1, DBP, DDN, DDX60, DDX60L, DGKQ, DIRAS1, DLK1, DND1, DOCK10, ECM2, EDNRA, EFCAB8, EFNB2, EFR3B, EGFL8, ELFN2, ELOVL6, ENPP5, EPHA5, EPHA7, EPOR, EPSTI1, ETV7, EVI5L, EYA1, FAM156A, FAM171B, FAM216A, FAM217B, FAM222A, FAR2, FAT4, FBXO48, FGD6, FGF2, FGFBP1, FHL3, FLI1, FYB1, FZD7, GABRE, GAL, GAS7, GASK1B, GBP4, GJA1, GJB4, GKAP1, GLCCI1, GLI4, GNG4, GPAT3, GPR50, GRB10, GRK4, GSDMC, GUCY1A1, H2AC17, H2BC15, H2BC4, H3C10, HAS3, HCAR3, HERC5, HERC6, HES6, HEY2, HID1, HLA-DMA, HMGA2, HORMAD1, HOXA5, HOXC13, HPDL, HRH2, HSD11B1L, HSF2BP, HSH2D, HYAL1, IFI44, IFI44L, IFIT1, IFIT2, IFIT3, IGFBP6, IGFN1, IL11RA, IL18R1, IL1A, IL1B, IL1RAPL1, IL1RN, IL24, IL33R, IL37, IL7R, INPP5D, ISG15, ISG20, ITIH6, KCNC3, KCND1, KCNJ15, KCNK13, KCNQ5, KCTD15, KLF4, KLHL24, KLHL30, KLK10, KLK13, KLK9, KRT14, KRT16, KRT5, KRT6A, KRT6B, KRT7, KRT75, KRT78, KRT81, KSR2, LAPTM5, LCK, LGALS9, LGSN, LIMCH1, LONRF2, LOXL3, LPIN2, LRAT, LRFN1, LRRC38, LY6D, MAF, MAFA, MAFB, MAGEH1, MAK, MAMLD1, MAOB, MAP1B, MAP1S, MAP2, MDGA1, MEGF8, METAP1D, METRN, MEX3B, MGAT4A, MMP1, MMP12, MMP13, MMP2, MMP28, MMP3, MTHFR, MUC2, MUC5AC, MX1, MX2, MXD4, MYEOV, MYO1G, NAPSA, NATD1, NCF2, NEMP2, NEXN, NGEF, NHERF1, NID1, NOS1, NPR1, NPTXR, NPY1R, NR4A3, NRG1, NRP2, NT5E, NUDT18, NUPR1, OAS1, OAS2, OAS3, OASL, OR4C6, ORAI3, OSGIN1, PADI1, PAG1, PAQR5, PCBP3, PCDH10, PCDHGA4, PCDHGB3, PCOLCE2, PDCD1LG2, PDGFRL, PDZD2, PGBD5, PGGHG, PHETA2, PHF7, PIAS3, PIK3AP1, PLAAT4, PLAUR, PLCB4, PLCG2, PLCH2, PLEKHA7, PLEKHB1, PLXNA2, PLXNA4, PMAIP1, PMEPA1, PNPLA2, PPARGC1B, PPM1J, PRAF2, PRDM13, PRICKLE4, PRKD1, PRLR, PROX2, PRTG, PSG5, PTGS1, PTGS2, PTPRB, PTPRZ1, RAB17, RAB39B, RABL2A, RAET1E, RAET1L, RAI2, RALGPS1, RASL10B, RCAN2, REEP1, RGPD1, RGPD5, RGPD6, RGS14, RIGI, RIMBP3B, RNF103-CHMP3, RORB, RPS10-NUDT3, RSAD2, RSPH3, RTN1, RTP4, RYR2, S100A2, S100A4, S100A9, SAMD9, SCEL, SCN2A, SCN3A, SCN3B, SDC2, SEMA3D, SERPINA1, SERPINB13, SERPINE1, SERPINI1, SESN3, SH2D5, SH3GL2, SH3TC2, SHISAL1, SIPA1L2, SIRPB1, SLAIN1, SLC12A8, SLC15A3, SLC30A3, SLC30A4, SLC35F3, SLC36A1, SLC37A2, SLC44A4, SLC46A3, SLC4A8, SLC68A1, SLC6A15, SLCO1A2, SLCO4C1, SMOC1, SMPD1, SMPD3, SNAI2, SNPH, SORBS1, SOWAHB, SP140, SPATA6, SPHK1, SPNS2, SPOCK1, SPOCK3, SPRR1A, SPRR1B, SPRR4, SPSB2, SPTSSB, STAR, STEAP1, STOX2, STXBP1, SUGCT, SULF2, SYT16, TAGLN, TAS1R3, TCN1, TENT5C, TFR2, TGFB1I1, TGFB2, THBS3, THSD7B, TM7SF2, TMC8, TMEM17, TMEM170B, TMEM47, TMEM86A, TMEM8B, TNC, TNFAIP3, TNFRSF13C, TNNT3, TOM1, TP53INP1, TP53INP2, TRABD2A, TRAF5, TRIM36, TRIML2, TSHZ1, TSPAN1, TTC21A, TUBA1A, TYMP, TYRO3, UBXN8, VANGL2, VEGFC, VWF, WARS1, WBP1, WHRN, WIPI1, WNK3, XAF1, YPEL1, ZBED2, ZC3H10, ZCCHC24, ZFTRAF1, ZMAT1, ZMAT5, ZNF239, ZNF467, ZNF474, ZNF611, ZNF704, ZNF862, ZNG1F, ZSWIM5, ZSWIM6

Column: 41698_2025_1132_MOESM4_ESM.xlsx-Supplementary_Data_3-Supplementary_Data_3_The_results_of_selected_genes_from_LRS_model
Genes (521): A2M, ABCA3, ABI3BP, ACKR1, ACTN1, ADAMDEC1, ADH7, ADM, ADRA2A, AFAP1L2, AHNAK2, AJAP1, ALDH1A1, ALDH3A1, ALDH5A1, ALOX5, AMIGO2, AMOT, AMPD1, ANGPTL4, ANKRD35, ANLN, ANO1, ANXA3, APCDD1L, APLN, APOC1, APOD, AQP1, ARHGAP4, ARHGEF6, ARL14, ARSI, ARSJ, ATP6V0E2, BAIAP2L2, BATF, BCAR3, BCL2, BEX2, BEX4, BMP2, BNC1, BNIP3, C7, CA12, CA2, CA9, CALML5, CAMK2N1, CAPN14, CARD10, CASP14, CAV1, CAV2, CBX7, CCL18, CCL19, CCL21, CCNA1, CCR7, CD19, CD2, CD200, CD247, CD27, CD37, CD3D, CD3E, CD4, CD48, CD5, CD52, CD53, CD74, CD79A, CD79B, CD8A, CDA, CDH13, CDH3, CDK6, CEACAM5, CEACAM6, CEACAM7, CFD, CHI3L1, CHPT1, CHRDL1, CILP, CLCA2, CLCA4, CLDN10, CLEC10A, CLIC6, CLMB, CLMP, CNGB1, COL12A1, COL17A1, COL4A5, COL4A6, COMP, CORO1A, CPA3, CPA4, CPXM2, CRNN, CSF2, CSPG4, CTNNAL1, CTSS, CTSV, CX3CL1, CXCL12, CXCL13, CXCL17, CXCL8, CXCR4, CYP1B1, CYP26B1, CYP27A1, CYP27B1, CYP27C1, CYP2C18, CYP4F12, CYP4X1, CYTIP, DAPL1, DCBLD1, DCBLD2, DEPDC7, DEPTOR, DERL3, DHRS2, DIO2, DKK1, DKK3, DNASE1L3, DNER, DPT, DSG1, DUSP6, EFNB1, EFNB2, EGFR, ELAVL2, ELF3, ELN, ENPP2, ENPP4, EPHB6, EPHX1, EPHX3, EREG, EVA1A, EVI2B, EYA2, F2RL1, F3, FABP5, FAM107A, FAM171A1, FAM3B, FAM3D, FBLIM1, FBLN1, FBXO2, FDCSP, FERMT3, FEZ1, FGFBP1, FGL2, FHL2, FJX1, FLRT3, FMO2, FMO3, FOLR3, FOSL1, FOXA1, FOXD1, FRZB, FSCN1, FST, FSTL3, FUCA1, GABRP, GALNT6, GBP6, GDPD2, GIMAP4, GIMAP6, GIMAP7, GJA1, GJB2, GJB3, GJB6, GMFG, GOLGA7B, GPC3, GPD1L, GPR68, GPRC5A, GPX3, GSDMC, GYPC, GZMK, HAS2, HCLS1, HLA-DMA, HLA-DMB, HLA-DOA, HLA-DPA1, HLA-DPB1, HLA-DQA1, HLA-DRA, HLF, HMGA2, HOXC13, HPGD, HSPA2, HTR7, ID2, IFI27, IFNE, IGF2BP2, IGFBP5, IGFBP6, IGFL1, IGFL2, IL10RA, IL11, IL1A, IL1B, IL1RAP, IL20, IL20RB, IL24, IL2RG, IL34, IL36A, IL36G, ILDR1, INHBA, INPP4B, IRF8, IRS1, IRX4, ISG15, ITGA3, ITGA5, ITGA6, ITGAL, ITGB2, ITGB4, ITM2A, JSRP1, KANK4, KCNJ15, KCTD11, KLC3, KLF2, KLK5, KLK8, KLRB1, KRT1, KRT13, KRT14, KRT15, KRT16, KRT19, KRT24, KRT4, KRT6B, KRT75, KRT78, KRTDAP, L1CAM, LAMA3, LAMB3, LAMC2, LAPTM5, LAX1, LCE3D, LCP1, LGALS2, LGALS9, LIMA1, LIPG, LMO4, LPAR3, LRIG1, LTB, LTF, LY6K, LYZ, MAL, MANSC1, MAP4K1, MB, MET, MFAP2, MFAP4, MGAT3, MGP, MISP, MMP1, MMP10, MMP13, MMP28, MMP3, MOXD1, MRAP2, MS4A1, MSMB, MT1E, MT2A, MUC20, MUC4, MYB, MYBPC1, MYH14, MYLIP, MYO1B, MYO5C, MZB1, NCKAP1L, NDRG1, NDRG2, NEFL, NGF, NIPAL4, NKG7, NR3C2, NRG1, NT5E, NTRK2, NTS, NUP210, OGN, OLFM1, OMD, P2RY8, PAEP, PANX1, PAQR5, PARM1, PAX9, PBX1, PCDH7, PDGFC, PDPN, PECAM1, PGF, PHLDA1, PHLDB2, PI16, PIM2, PITX1, PKDCC, PKIA, PLA2G2A, PLA2G2D, PLAC8, PLAU, PLEK2, PLK2, PLOD2, PMEPA1, PNLIPRP3, PODN, PODXL2, POPDC3, PPFIBP2, PPP1R14C, PPP1R16B, PPP2R2C, PPP4R4, PRELP, PRNP, PROCR, PRSS23, PRSS27, PTGDS, PTGS1, PTGS2, PTHLH, PTN, PTPRC, PXN, PYGL, RAB38, RAI2, RAMP3, RARRES1, RARRES2, RASAL3, RASSF2, RBP1, RBP7, RCSD1, REPIN1, RGS20, RGS5, RHCG, RHOD, RNASE7, RNF150, RPS4Y1, RRAGD, RRAS2, S100A2, S100A7A, SACK1A, SACK1E, SASH3, SBK1, SCG5, SCNN1A, SDC4, SEC14L2, SELE, SELENBP1, SELL, SELP, SEMA3C, SEMA4D, SERINC2, SERPINB5, SERPINE1, SERPINE2, SERPINF1, SFRP4, SH2D5, SH3BGRL2, SKAP1, SLAMF6, SLC16A1, SLC25A23, SLC2A1, SLC38A5, SLC40A1, SLC6A11, SLC6A15, SLC6A2, SLC7A2, SLC7A5, SLITRK6, SMOC2, SMTN, SNAI2, SNX31, SORCS2, SOX15, SOX2, SOX21, SPARCL1, SPIB, SPINK5, SPINK6, SPOCK1, SPOCK2, SPRR2G, SPRR3, ST6GAL1, ST6GALNAC1, STC2, STON2, SUGCT, SULF2, SUSD4, SYNPO2, SYT7, TBC1D10C, TCEA3, TFF3, TFPI2, TGFA, TGFBI, TGFBR3, TH, THBS1, THBS4, TJP3, TMEM119, TMPRSS11B, TMPRSS11E, TMPRSS2, TMT1A, TNC, TNFRSF12A, TNFRSF17, TNS4, TPBG, TPSAB1, TPSB2, TREM1, TSPAN10, TSPAN33, TSPAN8, TTPAL, TUBB6, TXNIP, UCP2, ULBP2, UPK1B, UPP1, VCAM1, VEGFC, VPREB3, VWF, WAS, WFDC2, WNK2, WNT7A, ZBED2, ZBTB7C, ZDHHC2, ZG16B, ZNF114

Column: 41698_2025_1132_MOESM4_ESM.xlsx-Supplementary_Data_3-Unnamed_1
Genes (163): ABI3BP, ACTN1, ADAMDEC1, ADH7, AFAP1L2, ALDH5A1, AMIGO2, ANLN, ANXA3, ARHGAP4, ARL14, ARSJ, ATP6V0E2, BCAR3, BCL2, BEX4, BNC1, C7, CALML5, CAPN14, CAV1, CBX7, CCL21, CCNA1, CD19, CD3E, CD79B, CDH3, CDK6, CEACAM6, CFD, CHI3L1, CLMB, CNGB1, COL4A5, COL4A6, CPA3, CRNN, CTNNAL1, CX3CL1, CXCR4, CYP1B1, CYP27C1, CYP2C18, CYP4X1, DHRS2, DIO2, DKK1, DKK3, EFNB1, EGFR, ELN, EVA1A, FAM107A, FAM171A1, FBLIM1, FBXO2, FDCSP, FEZ1, FGFBP1, FJX1, FLRT3, FMO2, FMO3, FOSL1, FOXD1, FRZB, FST, FSTL3, GDPD2, GJA1, GJB6, GOLGA7B, HMGA2, HOXC13, HPGD, HSPA2, IFI27, IFNE, IGFBP5, IL10RA, IL1A, IL20, IL2RG, IL34, IL36A, ILDR1, IRX4, ISG15, ITM2A, KCTD11, KLC3, KLF2, KLRB1, KRT1, KRT13, KRT19, KRT24, KRT4, LAMB3, LAMC2, LAPTM5, LAX1, LCE3D, LTB, LTF, MGAT3, MMP3, MOXD1, MT1E, MYBPC1, MYH14, MYLIP, MYO5C, NGF, NKG7, NRG1, PAEP, PANX1, PCDH7, PI16, PKDCC, PLA2G2A, PLA2G2D, PLK2, PLOD2, POPDC3, PPP4R4, PTGS1, PTN, PXN, RPS4Y1, S100A7A, SELP, SEMA3C, SERPINE2, SFRP4, SLC38A5, SLC40A1, SLC6A2, SLC7A2, SLC7A5, SLITRK6, SNAI2, SPIB, SPOCK1, SPRR3, STC2, SYNPO2, TFPI2, TGFA, TGFBI, TJP3, TNFRSF17, TNS4, TREM1, TTPAL, UCP2, UPK1B, UPP1, VEGFC, WAS, WNK2

Column: 41698_2025_1132_MOESM4_ESM.xlsx-Supplementary_Data_3-Unnamed_2
Genes (149): ABCA3, ABI3BP, AFAP1L2, AMIGO2, AMPD1, ANKRD35, ANO1, ARL14, ARSI, ATP6V0E2, BCL2, BMP2, CA12, CAMK2N1, CARD10, CASP14, CCL19, CD3E, CD52, CDH13, CEACAM7, CHI3L1, CILP, CLCA2, CSF2, CTNNAL1, CTSV, CXCL12, CXCL17, CYP27B1, CYP27C1, CYP4X1, DCBLD2, DEPDC7, DERL3, DKK1, DUSP6, ELF3, ELN, ENPP4, EVA1A, FABP5, FAM107A, FBLIM1, FDCSP, FEZ1, FJX1, FLRT3, FMO3, FOXD1, FRZB, FST, GJB3, GPX3, GSDMC, GZMK, HCLS1, HOXC13, HPGD, IGFBP5, IL11, IL1RAP, IL34, IL36A, ILDR1, INHBA, IRX4, KCTD11, KLC3, KLF2, KLK5, KRT19, KRT4, KRT6B, KRTDAP, L1CAM, LAMB3, LAMC2, LGALS9, LIPG, LTF, LYZ, MFAP2, MGP, MMP10, MMP13, MOXD1, MS4A1, MT1E, MYH14, MYO5C, NEFL, NGF, NRG1, OGN, P2RY8, PAQR5, PDGFC, PECAM1, PHLDA1, PI16, PIM2, PLA2G2A, PLA2G2D, PLAC8, PLAU, PODN, PPP1R14C, PPP2R2C, PPP4R4, PTGDS, RBP1, RCSD1, REPIN1, RHCG, S100A7A, SCG5, SELE, SELENBP1, SEMA4D, SERPINF1, SH3BGRL2, SLC16A1, SLC6A11, SLC6A2, SLC7A5, SMOC2, SOX21, SPIB, SPINK6, SPOCK1, SPRR2G, ST6GAL1, STC2, STON2, SUSD4, SYT7, TFPI2, TMPRSS11B, TMT1A, TNS4, TPSAB1, TTPAL, UCP2, ULBP2, UPK1B, UPP1, VEGFC, VWF

Column: 41698_2025_1132_MOESM4_ESM.xlsx-Supplementary_Data_3-Unnamed_3
Genes (21): AMIGO2, CD3E, CTNNAL1, DKK1, EVA1A, FBLIM1, FJX1, FOXD1, HPGD, INHBA, LAMB3, LAMC2, MT1E, PLA2G2D, PPP1R14C, SPOCK1, STC2, TFPI2, TTPAL, UCP2, VEGFC

Column: 41698_2025_1132_MOESM4_ESM.xlsx-Supplementary_Data_3-Unnamed_4
Genes (8): AMIGO2, DKK1, FOXD1, INHBA, MT1E, SPOCK1, STC2, VEGFC
